Paper: PMC12378749
Source: Rummagene, which extracts columns of genes from supplementary tables. Genes are given as human symbols even where the study used another organism, and not in the table's order.

Column: RA-015-D5RA05434F-s001.pdf-2-Atom_type
Genes (6): C3 C4A C5 C6 C7 C9
